Paper: PMC6715644
Source: Rummagene, which extracts columns of genes from supplementary tables. Genes are given as human symbols even where the study used another organism, and not in the table's order.

Column: 41467_2019_11845_MOESM1_ESM.docx-5-2
Caption: from the UCSF California Lupus Epidemiology Study (CLUES) cohort are presented in Supplementary Table **1**  Supplementary Information
Genes (9): PIK3R6, USP35, PARP14, CIMAP1B, OAS1, OAS3, TRIM22, HELZ2, HLA-F

Column: 41467_2019_11845_MOESM1_ESM.docx-5-3
Caption: from the UCSF California Lupus Epidemiology Study (CLUES) cohort are presented in Supplementary Table **1**  Supplementary Information
Genes (12): GAB2, RPH3A, GABBR1, HLA-F, OR51B5, OAS2, FYCO1, STX8, ZC3H3, PARP14, GMEB2, PPP6R2

Column: 41467_2019_11845_MOESM4_ESM.xlsx-table_S5_meqtl-Unnamed_6
Caption: and alcohol consumption, we found 744 significant cis meQTL associations (FDR < 0.05; Fig. **3**)  Supplementary Dataset 3
Genes (37): B2M, LAP3, ST3GAL1, EIF2AK2, CIMAP1B, HERC5, RIGI, USP35, PDE7A, IFIT1, OAS3, HELZ2, EPSTI1, KLHDC7B, LSP1, OAS2, SPATS2L, TRIM22, LY6E, ZNF827, CPSF6, PSMB8, HLA-F, FBLN7, USP18, PIK3R6, ZCCHC2, WDR20, RNF213, IFITM1, PTPRM, PARP14, R3HCC1L, PHRF1, GALC, OAS1, SHKBP1

Column: 41467_2019_11845_MOESM4_ESM.xlsx-table_S5_meqtl-Unnamed_11
Caption: and alcohol consumption, we found 744 significant cis meQTL associations (FDR < 0.05; Fig. **3**)  Supplementary Dataset 3
Genes (69): OR2J2, HELZ2, DYNC1H1, ELL3, EPSTI1, STX8, SPATS2L, FYCO1, PDE7A, LY6E, MTFR1, LYZ, IFIT1, RPH3A, GPR65, GALC, GAB2, RND3, RGL1, HEATR5B, RNF213, SCT, CYP11B2, KAZN, ZC3H3, HSP90AA1, GMEB2, XCR1, PTPRM, ZCCHC2, EIF2AK2, CPM, ZNF827, TSNARE1, HLA-DOA, HLA-B, PSMB8, PHRF1, HLA-DPB1, TIGD2, LSP1, HLA-G, SHKBP1, NARS2, OAS2, SEMA5B, PARP15, CDHR5, CPSF6, HFE, HLA-F, OR51B5, POLR1H, ST3GAL1, MOG, USP35, B4GALNT4, IL37, PPP6R2, PARP14, SLC49A4, GABBR1, MOK, UBD, YEATS4, UBTD1, CLRN2, HLA-A, FAM184B

Column: 41467_2019_11845_MOESM2_ESM.xlsx-Sheet1-CpG_Gene
Caption: with these clinical clusters. Using an ANOVA model, we identified 256 CpG sites in **1**  Supplementary Dataset 1
Genes (117): TRIM56, C1QTNF4, PLSCR1, OASL, DDX60L, PRKCG, PARP10, HERC5, TMPRSS4, GGT1, C1orf21, IFI44, SPATS2L, SMIM29, XAF1, LSP1, IFI27, CMPK2, NLRC5, ISG15, MX1, RNF213, MIDEAS, CYSTM1, BST2, PSMB8, TAP1, USP35, HPD, IFIT3, KLHDC7B, JADE1, RSAD2, IFIH1, PARP14, TRIM22, LRRC8A, TRIM34, LRRC49, LTO1, MTCL2, OAS1, ZCCHC2, STAT1, EPSTI1, GIMAP8, LGALS9, FSTL1, B2M, ATP10A, PIK3R5, SAMD9, CALM1, SCLT1, AGRN, ABCG1, OAS2, PDE7A, SPINK2, IFIT5, IFITM1, GALC, LGALS3BP, WDR20, KIRREL1, CIMAP1B, CACNA1D, IFIT1, SRI, CPSF6, GASK1A, RABGAP1L, FZD3, LMOD1, NOL4L, HLA-F, HELZ2, TRAF2, PHRF1, MAP2K2, PARP11, PNPT1, PARP9, IL10, ST3GAL1, FNDC3A, LY6E, R3HCC1L, COPA, HIPK4, IRF9, SHKBP1, IRF7, TRIM25, PTPRM, SP100, FBLN7, LAP3, RIGI, GPR35, TMEM123, IQGAP2, ANKRD45, IFI44L, EVL, MAD1L1, ASB18, HLA-B, OAS3, EIF2AK2, RFX1, DDX60, ZNF827, ADAR, USP18, PIK3R6, TNK2

Column: 41467_2019_11845_MOESM3_ESM.xlsx-S1_vs_M-Unnamed_4
Caption: PARP9, EPSTI1, and PDE7A, all displaying hypermethylation in cluster M relative to S1 and S**2**  Supplementary Dataset 2
Genes (20): GPR35, ASB18, EIF2AK2, ZNF827, FBLN7, HPD, MX1, LY6E, LRRC8A, PARP9, IFITM1, MAP2K2, SP100, RSAD2, MAD1L1, PRKCG, IFI44L, EVL, GALC, CIMAP1B

Column: 41467_2019_11845_MOESM3_ESM.xlsx-S2_vs_M-Unnamed_4
Caption: PARP9, EPSTI1, and PDE7A, all displaying hypermethylation in cluster M relative to S1 and S**2**  Supplementary Dataset 2
Genes (110): BST2, CMPK2, ST3GAL1, MAP2K2, FNDC3A, RSAD2, HIPK4, TNK2, USP18, PIK3R6, ATP10A, PARP9, NOL4L, HLA-F, GALC, TRIM22, TMPRSS4, SP100, COPA, RNF213, CYSTM1, TRIM56, IFI44L, PHRF1, C1QTNF4, MIDEAS, R3HCC1L, SRI, PARP14, SMIM29, PNPT1, ADAR, GGT1, DDX60L, IFIT3, SAMD9, IFITM1, IRF9, EVL, OAS1, FSTL1, WDR20, NLRC5, DDX60, TRAF2, XAF1, LMOD1, KIRREL1, GASK1A, OAS2, LGALS3BP, PARP11, STAT1, ABCG1, HLA-B, JADE1, OAS3, OASL, TRIM34, CIMAP1B, LRRC49, LGALS9, CALM1, B2M, TAP1, IFIH1, HERC5, ISG15, AGRN, KLHDC7B, MX1, ANKRD45, PARP10, LTO1, MTCL2, RFX1, PLSCR1, LY6E, ZCCHC2, SPATS2L, EPSTI1, HELZ2, PSMB8, IFI44, GIMAP8, TRIM25, IFIT5, C1orf21, IFIT1, IL10, SPINK2, CPSF6, LSP1, ASB18, IFI27, CACNA1D, SCLT1, FZD3, IQGAP2, EIF2AK2, SHKBP1, TMEM123, RABGAP1L, PDE7A, RIGI, USP35, PRKCG, LAP3, IRF7, LRRC8A

Column: 41467_2019_11845_MOESM3_ESM.xlsx-S2_vs_S1-Unnamed_4
Caption: PARP9, EPSTI1, and PDE7A, all displaying hypermethylation in cluster M relative to S1 and S**2**  Supplementary Dataset 2
Genes (12): PTPRM, JADE1, HERC5, OAS1, SCLT1, HELZ2, OAS3, B2M, IFI27, PIK3R5, CIMAP1B, PARP11
